Gene lists read by software from the paper's tables and supplementary files (Rummagene). Names were converted to human gene symbols, whatever the organism studied; row order is not kept.

Genes (71): HDAC6 TIGAR AMBRA1 FBXO7 HTT VPS13D EIF2AK1 ARHGAP26 ATG13 HIF1A CERS1 PRKN CTSK MAP1LC3B FBXW7 OGT UBE2A IRGM RETREG1 ADCY10 SQSTM1 DNM1L SREBF1 ATG4C ATG5 OPTN EIF2S1 SPATA33 TP53 TSPO CTTN GSK3A VDAC1 PHB2 BECN1 ARFIP2 NOD2 ATG4B DELE1 HUWE1 ATG7 CSNK2A2 PINK1 FZD5 ATG4A TOMM7 USP36 VPS13C HTRA2 FKBP8 LRBA RIMOC1 ATG14 MFN2 SLC25A4 PARL TSC2 CDC37 BECN2 BNIP3L STUB1 NIPSNAP2 ATG4D FUNDC1 RNF41 USP30 NIPSNAP1 SREBF2 SLC25A5 ABI2 TAFAZZIN
Column: medi-104-e44002-s001.xlsx-Supplementary_table_2-gene

Genes (24): CD27 TNFRSF17 BLK CLEC9A CLEC17A CD19 MS4A1 MICAL3 CLECL1 CD38 CR2 HLA-DOB TCL1A CD180 PNOC FCRL2 ADAM28 CCL21 BACH2 GNG7 ARHGAP25 AKNA SPIB CD79B
Column: medi-104-e44002-s001.xlsx-Supplementary_table_4-Activated_B_cell

Genes (25): KNTC1 CCL20 PSAT1 EXOC6 ETS1 AIM2 PRC1 TRAT1 EXO1 ESCO2 RTKN2 DUSP2 BIRC3 CCNB1 SELL ITK RGS1 SAMSN1 KIF11 CCL5 CCL4 BRIP1 NUF2 IARS1 CCR7
Column: medi-104-e44002-s001.xlsx-Supplementary_table_4-Activated_CD4_T_cell

Genes (26): LCK C1GALT1C1 CD37 ZAP70 GZMA CETN3 GZMH MPZL1 CSE1L PTRH2 PIK3IP1 IL2RB AHSA1 NKG7 CD3G ADRM1 CD3E GZMK TIMM13 CCT6B CD8A GNLY GPT2 CD69 CD3D GEMIN6
Column: medi-104-e44002-s001.xlsx-Supplementary_table_4-Activated_CD8_T_cell

Genes (35): UBD ACTR3 BCL2L1 VNN2 TNFRSF6B ATP5F1B TNFSF14 HLA-DQA2 CLEC4C ATP5MG SIGLEC5 TNFAIP2 CCNA1 SNURF RHOA CD302 TREML4 XPO6 SLC25A37 ATP6V1A NOS2 SRA1 ABCD1 TREM1 CD207 SLA CAPG CCL3L3 RAB1A CEACAM8 C1QC SLAMF9 TREML1 C1QB SPCS3
Column: medi-104-e44002-s001.xlsx-Supplementary_table_4-Activated_dendritic_cell

Genes (37): CDH3 DYNLL1 CLIC2 DCAF12 CSTA ELMOD3 ABAT GMPR CSNK2A2 FST EIF3M KRT86 HS3ST1 SMCO4 CSF1 CTSD HEY1 HS2ST1 MYL6B ENTPD5 GATA2 CYP27B1 GPR137B CREB3L4 CSTB HOXA1 BCL11B HDGFL2 TOGARAM2 METTL21A NAA16 HDC CTPS1 C5orf15 MLST8 COX7A2L CDHR1
Column: medi-104-e44002-s001.xlsx-Supplementary_table_4-CD56bright_natural_killer_cell

Genes (16): GPRC5C AKR7A3 IL21R KIR2DS5 KIR2DS1 PSMC4 HLA-E KIR2DS2 UPP1 DYRK2 NOTCH3 GRIN1 CYP27A1 RPL37A PORCN DDX55
Column: medi-104-e44002-s001.xlsx-Supplementary_table_4-CD56dim_natural_killer_cell

Genes (27): TRADD LSP1 BMI1 CYLD ITGB1 GSS STX4 VIM AHNAK ABHD3 FYN BZW2 IFITM2 SFXN3 CD63 SIRPG ELMO2 SMAD4 COL4A1 AQP3 ITGB2 NDUFB9 PGGHG GLIPR1 KLF5 PKM XRCC6
Column: medi-104-e44002-s001.xlsx-Supplementary_table_4-Central_memory_CD4_T_cell

Genes (21): IL1RN GLUD1 NOL11 ULBP1 FKBP4 FGF7 FCER1G UBA52 TNFRSF11A SIGLEC1 ADCY9 ADAM12 GM2A RARA RNF128 TOX4 FCGR3B ACTN4 NTRK1 GUSB F13A1
Column: medi-104-e44002-s001.xlsx-Supplementary_table_4-Central_memory_CD8_T_cell

Genes (27): SCG2 CASQ1 TFEC DOCK9 PTGS1 ZCRB1 CASP3 TAL1 USP9Y CAVIN2 PDGFRL TPK1 IL34 GDE1 DARS1 EXOSC9 NCOA4 CD300E SIGLEC14 TIPIN ATM EZH2 WIPF1 UQCRB REPS1 SIGLEC6 NEFL
Column: medi-104-e44002-s001.xlsx-Supplementary_table_4-Effector_memeory_CD4_T_cell

Genes (25): CCR5 HAPLN3 DAPP1 CD160 HLA-DMB HLA-DPB1 FLT3LG SETD7 LTK FCRL6 ARHGAP10 ATP10D ACAP1 CMKLR1 TRIB2 CFLAR LIME1 CD55 SIK1 IFI16 NFKBIA HLA-DPA1 APOL3 C3AR1 GZMM
Column: medi-104-e44002-s001.xlsx-Supplementary_table_4-Effector_memeory_CD8_T_cell

Genes (16): FOSB IRAG2 ADGRE3 DAPK2 PKD2L2 GPR65 GPR183 DEPDC5 PDE6C IL5RA P2RY14 RRP12 DACH1 ST3GAL6 GIPR NR4A3
Column: medi-104-e44002-s001.xlsx-Supplementary_table_4-Eosinophil

Genes (30): MFAP3L LCORL CD36 C1orf54 MINPP1 CDK5 LAMC1 LMNB1 CD33 FADD ACP5 CD209 LGALS1 IL10RB CCL13 DBNL CARD8 RPS9 BTN3A2 KLHL7 KRT80 MAPK7 FABP1 CCL18 MPL AQP9 FABP5 RPS7 KLRF1 RPS24
Column: medi-104-e44002-s001.xlsx-Supplementary_table_4-Gamma_delta_T_cell

Genes (18): FCRL5 CYBB FCRLA SP100 RUBCN HDAC9 STAP1 HLA-DQA1 NCF1 CD22 FCRL1 ZCCHC2 TAGAP FCRL3 P2RY10 NIBAN3 HVCN1 TXNIP
Column: medi-104-e44002-s001.xlsx-Supplementary_table_4-Immature_B_cell

Genes (23): RRAGD TACSTD2 ATIC ALDH9A1 CSF3R AMPD2 RAB38 INPP5F AMT ALDH3A2 ALDH1A2 ACADM CLTB ALOX15 AHCYL1 ARL1 CAPZA1 SLC18A2 RDX PLAU C1orf162 ATP5F1A LILRA5
Column: medi-104-e44002-s001.xlsx-Supplementary_table_4-Immature_dendritic_cell

Genes (33): FRMD4A CCL14 HRH1 AIF1 SLC15A3 FPR1 EIF4A1 GASK1B BASP1 FES IGSF6 HNMT CD300LB CCL26 CD4 NME8 GPR27 FPR2 EIF1 CCL23 CCL1 RNASE2 MS4A2 NPL HK3 WNT5B FRAT2 CNR1 VNN1 CNR2 C5AR2 CRYBB1 FZD2
Column: medi-104-e44002-s001.xlsx-Supplementary_table_4-Macrophage

Genes (17): SIGLEC8 RNASE3 S100A4 EGR3 ITGA9 CPM CPA3 ADAMTS3 CTSG PTGS2 SLC6A4 CMA1 FTL PILRA FCN1 HSPA6 ARHGAP15
Column: medi-104-e44002-s001.xlsx-Supplementary_table_4-Mast_cell

Genes (20): PSAP S100A8 CD14 PARVG ITGAL IL18BP PTGES2 GPSM3 CXCR4 FERMT3 CCR2 S100A9 CD2 ITGAM FCGR2B CD86 IL4R PTGER2 FCGR2A FCGR3A
Column: medi-104-e44002-s001.xlsx-Supplementary_table_4-MDSC

Genes (14): RUNX2 STAT5B MYC TLR9 SORL1 CCNA2 FCER1A AICDA FCRL4 CLCN5 ENPP1 STAT5A SOX5 CDKN3
Column: medi-104-e44002-s001.xlsx-Supplementary_table_4-Memory_B_cell

Genes (20): PNPLA6 ASGR1 PQBP1 CFL1 ATP6V1B2 MBP ACTG1 CTBS HIVEP2 CD1D CFP ASGR2 TMBIM6 UPK3A MMP15 DAZAP2 ANXA5 IKZF1 MARCKSL1 TEX264
Column: medi-104-e44002-s001.xlsx-Supplementary_table_4-Monocyte

Genes (33): CYTH1 LDB3 CRTAM FGF18 BST2 DGKH DLL4 FASLG LST1 CTSZ CXCL1 AXL CDH2 FCGR1A F11R FUT5 GBP3 FSTL1 CYRIA FZR1 BCL2 KANK2 FUCA1 IGFBP5 GRB2 GLS2 AKT3 FN1 DPYD ERBB3 DAXX CSF2RA CDC5L
Column: medi-104-e44002-s001.xlsx-Supplementary_table_4-Natural_killer_cell

Genes (44): BTN2A2 ISM2 KLRG1 KDM4C NFATC2IP CREB1 KIRREL3 ADGRE1 PDPN FOSL1 CD109 KIR3DL2 VCAM1 CD101 KIR2DL3 KLRC1 LAMP2 FUT4 CLEC1A CCDC88A SPP1 LILRB5 TREM2 ICAM2 HSPA4 TSLP CNPY4 SDCBP CRTC3 CNPY3 KIR2DS4 THBD ITIH2 SLC7A7 KIR3DL1 CSF2 YBX2 CRTC2 MICB IL32 HSPB6 UBASH3A KIR2DL1 NCR1
Column: medi-104-e44002-s001.xlsx-Supplementary_table_4-Natural_killer_T_cell

Genes (17): S100A12 CXCR2 INKA2 CREB5 BTNL8 TNFRSF10C CHST15 CASP5 STEAP4 APOBEC3A MAK CXCR1 MGAM CDA FFAR2 HAL MMP25
Column: medi-104-e44002-s001.xlsx-Supplementary_table_4-Neutrophil

Genes (32): PHRF1 CBX6 OFD1 IDH3A NUCB2 ABTB1 SEC14L1 SIRPA SERTAD2 RNF141 KRT23 EMP3 DAB2 MAGED1 PDIA4 ITGA2B MSRB1 KLHL21 CD300LF TMED2 HIGD1A IGF1 GABARAP FCAR GPX1 ENG PROK2 IL3RA RETNLB DDX17 RALB OGT
Column: medi-104-e44002-s001.xlsx-Supplementary_table_4-Plasmacytoid_dendritic_cell

Genes (20): STAB1 MNDA CD72 PLEK ST8SIA4 LRP1 PTGIR PELO MMP12 FOXP3 MARCO LIPA MRC1 PRSS23 MS4A6A ITGA4 CCL3L1 L1CAM CLEC5A LRRC42
Column: medi-104-e44002-s001.xlsx-Supplementary_table_4-Regulatory_T_cell

Genes (36): TYRO3 CSF1R CEBPA CHST12 FGF2 PDCD1LG2 NRP1 DPP4 SIGLEC9 IVNS1ABP B3GAT1 KIR2DL2 PRDX1 CTSS RAE1 GPR18 LRRC32 SYNM CDK5R1 PDCD6 CD200 NCR2 CLIC3 RAET1E MICA CLEC10A BCL6 ADA2 MC5R NCAM1 CD83 LGMN CD84 CLEC4A SIGLEC7 PDCD1
Column: medi-104-e44002-s001.xlsx-Supplementary_table_4-T_follicular_helper_cell

Genes (76): ADAM8 SIT1 P2RX5 SLC35B3 BST1 DUSP14 IL12A CD68 MMD CFHR3 LTC4S TIGIT CD70 HUNK TLR8 CLEC7A ITGB4 RYR1 CD59 RETREG1 EMP1 BBS12 HSD11B1 ENC1 SAV1 COL4A4 TNFRSF1A IGF2 RCSD1 DOC2B TBX21 CD6 COL5A3 MDH1 SELP CD48 COL23A1 THUMPD2 GATM AHCYL2 ZEB2 HTR2B CD47 FCGR2C SIGLEC10 GREM2 CD7 FURIN DAB1 DLEU7 TRAF3IP2 SELE HAVCR1 CD151 CD52 TRAF1 MAN1B1 CHRM3 CALD1 RGS16 F12 SKAP1 CD53 METRNL GPR25 FBXO30 STAC MOCOS CD96 B3GALNT1 GAB3 GFPT2 ICAM3 SH3KBP1 ALCAM IRF1
Column: medi-104-e44002-s001.xlsx-Supplementary_table_4-Type_1_T_helper_cell

Genes (27): IL23A CD40 TNIP2 ANK1 PTGDR2 CCR9 LONRF3 CAMTA1 C2CD4A IL17C ADAMTS12 IFT80 CEACAM3 ANKRD22 IL17RE IL17A SH2D6 B3GALT2 ABCA1 C2CD4B IL17F IL17RC ABCB1 DRC2 ILDR1 CA2 IL17RA
Column: medi-104-e44002-s001.xlsx-Supplementary_table_4-Type_17_T_helper_cell

Genes (29): PLA2G4A DNAJC12 RAB27B GATA3 HELLS CSRP2 CENPF RBMS3 PDE4B DLC1 ASB2 OSBPL1A CDC7 PHLDA1 CXCR6 DHFR TMPRSS3 LAMP3 GSTA4 NRP2 BIRC5 EVI5 IL26 GNAI1 DUSP6 DAPK1 LAIR2 CDC25C RNF125
Column: medi-104-e44002-s001.xlsx-Supplementary_table_4-Type_2_T_helper_cell

Genes (16): IL11 ADIPOQ IFNAR2 C3 CD3D IFNA10 AZGP1 HLA-A HAMP IL10RA TNFRSF10B CD79A BMP1 TNFRSF11B C5AR1 ACVR1B
Column: medi-104-e44002-s001.xlsx-Supplementary_table_5-Gene_1

Genes (16): IFNGR1 ACKR2 C5 BMP10 ADM CD79B IL10RB TNFSF10 TNFRSF10C ACVR1C IL12A B2M HLA-B CD3E IFNA13 PI3
Column: medi-104-e44002-s001.xlsx-Supplementary_table_5-Gene_2

Genes (15): ACVR2A BMP15 HLA-C ADM2 IL11RA IFNGR2 IFNA14 CCR1 CD3G TNFRSF10D TNFSF11 IL12B CALR LYN CAMP
Column: medi-104-e44002-s001.xlsx-Supplementary_table_5-Gene_3

Genes (15): TNFSF12 CANX CD247 CCR10 TNFRSF11A SYK IL13 DEFB4A IL12RB1 ACVR2B HLA-E IFNA16 BMP2 CCL1 AGRP
Column: medi-104-e44002-s001.xlsx-Supplementary_table_5-Gene_4

Genes (15): IFNA17 ACVRL1 CCL11 IL12RB2 TNFRSF12A PPBP CD4 BTK AGT IL15 BMP3 HLA-G CCR3 TNFSF13 CD1A
Column: medi-104-e44002-s001.xlsx-Supplementary_table_5-Gene_5

Genes (16): ADCYAP1R1 AMBN CCR4 TNFRSF13B IL16 KIR3DL1 REG3G CCL13 TNFSF13B IFNA2 IL13RA1 CD1B AMHR2 BMP4 CD8A BLNK
Column: medi-104-e44002-s001.xlsx-Supplementary_table_5-Gene_6

Genes (16): TNFRSF13C CD8B TNFSF14 IL17A CD1C CCL14 IFNA21 CXCL14 BMPR1A BMP5 VAV3 IL13RA2 KIR3DL2 AMELX ADIPOR1 CCR5
Column: medi-104-e44002-s001.xlsx-Supplementary_table_5-Gene_7

Genes (15): IFNA4 CD1D CCR6 BMP6 KIR2DL1 IL17B BMPR1B TNFRSF14 PTPRC ADIPOR2 AMH VAV1 TNFSF15 IL15RA CXCL16
Column: medi-104-e44002-s001.xlsx-Supplementary_table_5-Gene_8

Genes (16): BMPR2 IFNA5 CD1E IL17C CCL15 IL2RB TNFSF18 ANGPTL5 ADRB1 BMP7 CCR7 VAV2 KIR2DL2 LCK TNFRSF17 SLPI
Column: medi-104-e44002-s001.xlsx-Supplementary_table_5-Gene_9

Genes (16): FYN TNFRSF18 CCR8 ADRB2 IL17RA TNFSF4 IFNA6 CCL16 CD4 RAC1 KIR2DL3 IL17D ANGPTL7 TGFBR1 BMP8A CXCL8
Column: medi-104-e44002-s001.xlsx-Supplementary_table_5-Gene_10

Genes (16): CCR9 APLN TNFRSF19 IL17RB CD8A AGTR1 BMP8B TNFSF8 RAC2 ZAP70 KIR2DL4 CCL17 CXCL10 IL17F IFNA7 TGFBR2
Column: medi-104-e44002-s001.xlsx-Supplementary_table_5-Gene_11

Genes (16): IL17RC RAC3 CD8B CCL18 TGFBR3 IL18 TNFRSF1A AGTR2 IFNA8 ACKR4 KIR2DL5A LCP2 AREG CXCL9 GDF1 TNFSF9
Column: medi-104-e44002-s001.xlsx-Supplementary_table_5-Gene_12

Genes (14): GDF10 TNFRSF1B LAT PPP3CA KLRC1 CXCL5 CCL19 MANF CCRL2 IL17RD IFNB1 IL19 CD74 AMHR2
Column: medi-104-e44002-s001.xlsx-Supplementary_table_5-Gene_13

Genes (14): TNFRSF21 CREB1 GDF11 CCL2 CXCL11 ITK IL17RE IL1A ANGPT1 IFNE KLRC2 PPP3CB CDNF CMKLR1
Column: medi-104-e44002-s001.xlsx-Supplementary_table_5-Gene_14

Genes (14): CXCL6 IFNG PPP3CC ARTN TEC KLRC3 CX3CR1 CCL20 IL18R1 GDF15 IL1B CTSB TNFRSF25 ANGPT4
Column: medi-104-e44002-s001.xlsx-Supplementary_table_5-Gene_15

Genes (14): ANGPTL1 TNFRSF4 IL18RAP CCL21 CXCL1 CXCR3 KLRD1 IFNK NCK1 CTSE AVP IL38 GDF2 CHP1
Column: medi-104-e44002-s001.xlsx-Supplementary_table_5-Gene_16

Genes (14): CXCL12 NCK2 PTPN6 CTSL IL1R1 IL36RN TNFRSF6B ANGPTL2 PPP3R1 IFNW1 CXCR4 AZU1 CCL22 GDF3
Column: medi-104-e44002-s001.xlsx-Supplementary_table_5-Gene_17

Genes (13): CTSS CXCL13 CCL23 ANGPTL3 IL1R2 PPP3R2 CXCR5 TNFRSF8 IL36A VAV3 BDNF GDF5 PTPN11
Column: medi-104-e44002-s001.xlsx-Supplementary_table_5-Gene_18

Genes (13): FCER1G IL37 CXCR6 CHP2 CXCL2 TNFRSF9 BMP1 ICAM1 VAV1 CCL24 IL1RAP ANGPTL4 GDF6
Column: medi-104-e44002-s001.xlsx-Supplementary_table_5-Gene_19

Genes (12): NFAT5 FCGRT ACKR3 VAV2 ICAM2 PF4 CCL25 BMP10 ANGPTL6 IL33R GDF7 IL36B
Column: medi-104-e44002-s001.xlsx-Supplementary_table_5-Gene_20

Genes (12): PDIA3 GDF9 NFATC1 BMP15 ITGAL GRAP2 XCL1 CCL26 CYSLTR1 IL36G APLNR IL36R
Column: medi-104-e44002-s001.xlsx-Supplementary_table_5-Gene_21

Genes (12): AR CCL27 GDNF IL1RN ITGB2 GRB2 CYSLTR2 BMP2 HFE CXCL3 NFATC2 IL20RA
Column: medi-104-e44002-s001.xlsx-Supplementary_table_5-Gene_22

Genes (12): ACKR1 INHA HLA-A CCL28 DEFB103B IL20RB NFATC3 PAK1 IL2 AVPR1A BMP3 PTK2B
Column: medi-104-e44002-s001.xlsx-Supplementary_table_5-Gene_23

Genes (12): VAV3 CCL13 NFATC4 IL20 BMP4 EDNRA CCL3 IL21R AVPR1B PAK2 INHBA HLA-B
Column: medi-104-e44002-s001.xlsx-Supplementary_table_5-Gene_24

Genes (12): INHBB AVPR2 HRAS VAV1 IL22RA1 BMP5 EDNRB CCL1 CCL3L1 HLA-C PAK3 IL21
Column: medi-104-e44002-s001.xlsx-Supplementary_table_5-Gene_25

Genes (11): DEFB1 KRAS VAV2 IL22RA2 IL22 FPR1 PAK4 HLA-DMA BMPR1A INHBC BMP6
Column: medi-104-e44002-s001.xlsx-Supplementary_table_5-Gene_26

Genes (12): RAC1 BMP7 INHBE CCL3L3 NRAS BMPR1B CCL8 PAK6 FPR2 IL23A HLA-DMB IL23R
Column: medi-104-e44002-s001.xlsx-Supplementary_table_5-Gene_27

Genes (12): IL27RA ELANE PAK5 CCL4 HLA-DOA IL24 BMPR2 FOS FPR2 BMP8A LEFTY1 RAC2
Column: medi-104-e44002-s001.xlsx-Supplementary_table_5-Gene_28

Genes (12): IFNLR1 DEFB103A LEFTY2 GPR17 JUN BMP8B RHOA IL25 BRD8 RAC3 CCL4L2 HLA-DOB
Column: medi-104-e44002-s001.xlsx-Supplementary_table_5-Gene_29

Genes (12): IL26 CARD11 PAK1 CDC42 DEFA3 CCL4L1 NODAL C3AR1 HLA-DPA1 IL2RA GPR32 BTC
Column: medi-104-e44002-s001.xlsx-Supplementary_table_5-Gene_30

Genes (12): HLA-DPB1 C5AR1 GPR33 IL27 MYDGF DEFA1 PPP3CA BCL10 IL2RB TGFB1 MAP2K1 CCL5
Column: medi-104-e44002-s001.xlsx-Supplementary_table_5-Gene_31

Genes (12): PPP3CB CALCR HLA-DQA1 MALT1 IFNL2 C3 TGFB2 PTGDR2 IL2RG TMSB10 CCL7 MAP2K2
Column: medi-104-e44002-s001.xlsx-Supplementary_table_5-Gene_32

Genes (12): PPP3CC CALCRL C5 CCL8 HLA-DQA2 MAPK1 TGFB3 C5AR2 DEFA6 CHUK IL31RA IFNL3
Column: medi-104-e44002-s001.xlsx-Supplementary_table_5-Gene_33

Genes (11): MAPK3 CKLF HLA-DQB1 ACKR2 DEFA5 IL3RA IKBKB CXCR1 IFNL1 CALCA CHP1
Column: medi-104-e44002-s001.xlsx-Supplementary_table_5-Gene_34

Genes (11): CMA1 TNF DEFA4 CCR1 CXCR2 IKBKG CALCB IL4R HLA-DRA IL3 PPP3R1
Column: medi-104-e44002-s001.xlsx-Supplementary_table_5-Gene_35

Genes (11): HLA-DRB1 IL31 PPP3R2 CTSG CAMP CSF2 CCR10 NFKB1 LTB4R LCN2 IL5RA
Column: medi-104-e44002-s001.xlsx-Supplementary_table_5-Gene_36

Genes (11): LCN1 CX3CL1 LTB4R2 RELA IL32 HLA-DRB3 CAT IL6R IFNG CCR3 CHP2
Column: medi-104-e44002-s001.xlsx-Supplementary_table_5-Gene_37

Genes (11): KIR2DS1 IL7R NFAT5 HLA-DRB4 COLEC10 NFKBIA PLAUR CCK IL33 CCR4 CXCL1
Column: medi-104-e44002-s001.xlsx-Supplementary_table_5-Gene_38

Genes (11): IL34 PLXNA1 CCR5 CXCR1 HLA-DRB5 BPI NFKBIB CCL1 NFATC1 CXCL10 KIR2DS3
Column: medi-104-e44002-s001.xlsx-Supplementary_table_5-Gene_39

Genes (11): CXCR2 CCR6 CXCL11 S100A9 PLXNA2 KIR2DS4 NFATC2 IL4 CCL11 NFKBIE HLA-E
Column: medi-104-e44002-s001.xlsx-Supplementary_table_5-Gene_40

Genes (11): IL5 S100A8 CCL13 NFATC3 IL9R CD81 CCR7 HLA-F PLXNA3 CXCL12 KIR2DS5
Column: medi-104-e44002-s001.xlsx-Supplementary_table_5-Gene_41

Genes (10): DCD CD19 IL6 NCR2 CXCL13 PLXNA4 HLA-G NFATC4 CCL14 CCR8
Column: medi-104-e44002-s001.xlsx-Supplementary_table_5-Gene_42

Genes (9): CCR9 HFE CR2 CXCL14 PLXNB1 LCN6 SOS1 TYROBP IL6ST
Column: medi-104-e44002-s001.xlsx-Supplementary_table_5-Gene_43

Genes (10): CXCL16 SOS2 MR1 ACKR4 S100A12 IL7 PLXNB2 CCL15 PIK3R5 LCK
Column: medi-104-e44002-s001.xlsx-Supplementary_table_5-Gene_44

Genes (10): PIK3R1 HSPA1A CCL16 CCRL2 FCGR3A HTN3 PLXNB3 HRAS CXCL17 CXCL8
Column: medi-104-e44002-s001.xlsx-Supplementary_table_5-Gene_45

Genes (10): CXCL2 FCGR3B LCN8 KRAS HSPA1B CD40 PLXNC1 CCL17 IL9 PIK3R2
Column: medi-104-e44002-s001.xlsx-Supplementary_table_5-Gene_46

Genes (10): DEFA1B PIK3R3 CCL18 TXLNA PLXND1 NRAS CMKLR1 CXCL3 NCR1 HSPA1L
Column: medi-104-e44002-s001.xlsx-Supplementary_table_5-Gene_47

Genes (9): CXCL5 FOS CNTFR CCR10 NCR3 PIK3CA HSPA2 CCL19 PTAFR
Column: medi-104-e44002-s001.xlsx-Supplementary_table_5-Gene_48

Genes (9): ROBO1 FCER1G PIK3CB CRHR1 CCL2 CELA1 HSPA4 JUN CXCL6
Column: medi-104-e44002-s001.xlsx-Supplementary_table_5-Gene_49

Genes (9): CARD11 CXCL9 DEFB106A PIK3CD ROBO2 CRHR2 HSPA5 CD247 CCL20
Column: medi-104-e44002-s001.xlsx-Supplementary_table_5-Gene_50

Genes (9): PENK CRIM1 ZAP70 ROBO3 HSPA6 CCN1 CCL21 BCL10 PIK3CG
Column: medi-104-e44002-s001.xlsx-Supplementary_table_5-Gene_51

Genes (9): HSPA8 DEFA1 SYK BPIFC RXFP3 CCL22 AKT3 CRLF1 MALT1
Column: medi-104-e44002-s001.xlsx-Supplementary_table_5-Gene_52

Genes (9): CHUK XCR1 AKT1 MMP12 CCL23 DEFA3 LCP2 CRLF2 HSP90AA1
Column: medi-104-e44002-s001.xlsx-Supplementary_table_5-Gene_53

Genes (8): BPIFB6 IKBKB HSP90AB1 AKT2 CCL24 DEFA5 LAT CRLF3
Column: medi-104-e44002-s001.xlsx-Supplementary_table_5-Gene_54

Genes (8): LEAP2 IKBKG PLCG1 CSF1R GSK3B CCL25 DEFB1 ICAM1
Column: medi-104-e44002-s001.xlsx-Supplementary_table_5-Gene_55

Genes (8): PLCG2 CSF2RA DEFB103B NFKB1 SFTPD CCL26 INPP5D IFNA1
Column: medi-104-e44002-s001.xlsx-Supplementary_table_5-Gene_56

Genes (8): SH3BP2 CSF2RB DEFB104A IFNA2 CD22 RELA LCN9 CCL27
Column: medi-104-e44002-s001.xlsx-Supplementary_table_5-Gene_57

Genes (8): NFKBIA CSF3R PIK3CA DEFB4A CD72 CCL28 BPIFB2 IFNA4
Column: medi-104-e44002-s001.xlsx-Supplementary_table_5-Gene_58

Genes (8): PTGDS IFNA5 EDN1 NFKBIB CCL3 CX3CR1 PTPN6 PIK3CB
Column: medi-104-e44002-s001.xlsx-Supplementary_table_5-Gene_59

Genes (8): NFKBIE CXCR3 TMSB4X PIK3CD IFNA6 CCL3L1 EDN2 LILRB3
Column: medi-104-e44002-s001.xlsx-Supplementary_table_5-Gene_60

Genes (7): IFNA7 FCGR2B CD28 PGLYRP1 EDN3 CXCR4 PIK3CG
Column: medi-104-e44002-s001.xlsx-Supplementary_table_5-Gene_61

Genes (8): RASGRP3 CCL3L3 CXCR5 ICOS ZC3HAV1 PIK3R5 FGF10 IFNA8
Column: medi-104-e44002-s001.xlsx-Supplementary_table_5-Gene_62

Genes (8): CXCR6 CD40LG TMSB15A PLCG2 CCL4 FGF2 PIK3R1 IFNA10
Column: medi-104-e44002-s001.xlsx-Supplementary_table_5-Gene_63

Genes (8): ACKR3 CCL4L2 S100B PRKCB PIK3R2 IFNA13 PIK3R5 HTN3
Column: medi-104-e44002-s001.xlsx-Supplementary_table_5-Gene_64

Genes (8): CYSLTR1 IFNA14 PIK3R1 CCL4L1 PIK3R3 IFITM1 CXCL8 S100A13
Column: medi-104-e44002-s001.xlsx-Supplementary_table_5-Gene_65

Genes (8): IGH LECT2 FYN CYSLTR2 PIK3R2 S100A6 CCL5 IFNA16
Column: medi-104-e44002-s001.xlsx-Supplementary_table_5-Gene_66

Genes (7): IFNA17 SHC2 DEFB119 PF4 ACKR1 PIK3R3 CCL7
Column: medi-104-e44002-s001.xlsx-Supplementary_table_5-Gene_67

Genes (7): IFNA21 PF4V1 SHC4 CCL8 DEFB107A EDNRA PIK3CA
Column: medi-104-e44002-s001.xlsx-Supplementary_table_5-Gene_68

Genes (7): SHC3 PLAU CD320 PIK3CB IFNG EDNRB DEFB105A
Column: medi-104-e44002-s001.xlsx-Supplementary_table_5-Gene_69

Genes (7): SERPIND1 PPBP PIK3CD EGFR KIR2DL1 SHC1 CD40LG
Column: medi-104-e44002-s001.xlsx-Supplementary_table_5-Gene_70

Genes (6): DEFB129 CD70 ENG KIR2DL2 GRB2 PIK3CG
Column: medi-104-e44002-s001.xlsx-Supplementary_table_5-Gene_71

Genes (7): SOS1 DEFB127 EPOR ADA2 AKT3 KIR2DL3 PROK2
Column: medi-104-e44002-s001.xlsx-Supplementary_table_5-Gene_72

Genes (7): CER1 SOS2 RNASE2 ESR1 KIR2DL4 AKT1 S100P
Column: medi-104-e44002-s001.xlsx-Supplementary_table_5-Gene_73

Genes (7): HRAS ESR2 KIR2DS1 CGA S100A7 AKT2 SAA1
Column: medi-104-e44002-s001.xlsx-Supplementary_table_5-Gene_74

Genes (7): CGB3 KRAS ESRRA MAP3K8 KIR2DS3 DEFB104A SAA2
Column: medi-104-e44002-s001.xlsx-Supplementary_table_5-Gene_75

Genes (7): MAP3K14 SBDS ESRRB KIR2DS4 NRAS CGB1 DEFB126
Column: medi-104-e44002-s001.xlsx-Supplementary_table_5-Gene_76

Genes (7): CGB2 ESRRG DEFB106B SEMA3A KIR2DS5 PDCD1 ARAF
Column: medi-104-e44002-s001.xlsx-Supplementary_table_5-Gene_77

Genes (7): SEMA3B CGB5 FGFR1 KIR3DL1 BRAF CTLA4 DEFB104B
Column: medi-104-e44002-s001.xlsx-Supplementary_table_5-Gene_78

Genes (7): KIR3DL2 PTPN6 SEMA3C FGFR2 DEFB107B CGB7 RAF1
Column: medi-104-e44002-s001.xlsx-Supplementary_table_5-Gene_79

Genes (7): MICA FGFR3 SEMA3D CGB8 PGLYRP3 KLRC1 CBLC
Column: medi-104-e44002-s001.xlsx-Supplementary_table_5-Gene_80

Genes (7): KLRC2 CHGA PGLYRP2 MICB CBL FGFR4 SEMA3E
Column: medi-104-e44002-s001.xlsx-Supplementary_table_5-Gene_81

Genes (7): FGFRL1 SEMA3F ULBP3 S100A10 CHGB CBLB KLRC3
Column: medi-104-e44002-s001.xlsx-Supplementary_table_5-Gene_82

Genes (7): S100A2 FLT1 CKLF KLRD1 SEMA3G IL2 ULBP2
Column: medi-104-e44002-s001.xlsx-Supplementary_table_5-Gene_83

Genes (7): CLCF1 FLT3 ULBP1 IL4 SEMA4A LTA DEFB125
Column: medi-104-e44002-s001.xlsx-Supplementary_table_5-Gene_84

Genes (7): CIITA FLT4 IL5 KLRK1 DEFB123 CLEC11A SEMA4B
Column: medi-104-e44002-s001.xlsx-Supplementary_table_5-Gene_85

Genes (7): HCST MICA DEFB105B IL10 SEMA4C CMA1 FPR1
Column: medi-104-e44002-s001.xlsx-Supplementary_table_5-Gene_86

Genes (7): CD48 CMTM1 IFNG FPR2 DEFB132 SEMA4D MICB
Column: medi-104-e44002-s001.xlsx-Supplementary_table_5-Gene_87

Genes (7): CD244 NFYA SEMA4F CMTM2 BPIFB3 CSF2 FPR2
Column: medi-104-e44002-s001.xlsx-Supplementary_table_5-Gene_88

Genes (7): LCN12 TNF FSHR SEMA4G PPP3CA CMTM3 NFYB
Column: medi-104-e44002-s001.xlsx-Supplementary_table_5-Gene_89

Genes (7): CMTM4 SEMA5A GALR2 PPP3CB NFYC CDK4 PGLYRP4
Column: medi-104-e44002-s001.xlsx-Supplementary_table_5-Gene_90

Genes (7): RASGRP1 CMTM5 S100A11 SEMA5B PPP3CC GALR3 LGMN
Column: medi-104-e44002-s001.xlsx-Supplementary_table_5-Gene_91

Genes (7): GCGR PSMB8 SEMA6A S100A5 CMTM6 CHP1 PDK1
Column: medi-104-e44002-s001.xlsx-Supplementary_table_5-Gene_92

Genes (7): GHR S100A3 CMTM7 PLCG1 SEMA6B PPP3R1 PSMC1
Column: medi-104-e44002-s001.xlsx-Supplementary_table_5-Gene_93

Genes (7): S100A1 PPP3R2 SEMA6C PSMC2 GHRHR PRKCQ CMTM8
Column: medi-104-e44002-s001.xlsx-Supplementary_table_5-Gene_94

Genes (7): CHP2 GHSR SEMA6D CNTF PSMC3 NCOR2 DEFB128
Column: medi-104-e44002-s001.xlsx-Supplementary_table_5-Gene_95

Genes (6): PSMC4 CORT SEMA7A NFAT5 GIPR DEFB108B
Column: medi-104-e44002-s001.xlsx-Supplementary_table_5-Gene_96

Genes (6): GLP1R HTN1 CRH NFATC1 SLIT1 PSMC5
Column: medi-104-e44002-s001.xlsx-Supplementary_table_5-Gene_97

Genes (6): PSMC6 NFATC2 LMBR1L SLIT2 CSF1 GLP2R
Column: medi-104-e44002-s001.xlsx-Supplementary_table_5-Gene_98

Genes (6): TNC GNRHR NFATC3 CSF2 PSMD1 S100A7A
Column: medi-104-e44002-s001.xlsx-Supplementary_table_5-Gene_99

Genes (6): CSF3 TYMP GPER1 NFATC4 DEFB118 PSMD2
Column: medi-104-e44002-s001.xlsx-Supplementary_table_5-Gene_100

Genes (6): GPR17 PRKCA CSH1 COLEC12 PSMD3 XCL1
Column: medi-104-e44002-s001.xlsx-Supplementary_table_5-Gene_101

Genes (6): PRKCB GPR32 XCL2 TMSB4Y CSH2 PSMD4
Column: medi-104-e44002-s001.xlsx-Supplementary_table_5-Gene_102

Genes (5): PRKCG GPR33 CSHL1 DEFB131A PSMD5
Column: medi-104-e44002-s001.xlsx-Supplementary_table_5-Gene_103

Genes (5): PSMD7 PTGDR2 SH2D1B DEFB134 CSPG5
Column: medi-104-e44002-s001.xlsx-Supplementary_table_5-Gene_104

Genes (5): SH2D1A PSMD8 CTF1 DEFB130A C5AR2
Column: medi-104-e44002-s001.xlsx-Supplementary_table_5-Gene_105

Genes (5): CCN2 PSMD10 HNF4A DEFB124 IFNGR1
Column: medi-104-e44002-s001.xlsx-Supplementary_table_5-Gene_106

Genes (5): CTSG IFNGR2 DEFB121 HNF4G PSMD11
Column: medi-104-e44002-s001.xlsx-Supplementary_table_5-Gene_107

Genes (5): IFNA1 HTR3A PSMD13 DEFB116 CX3CL1
Column: medi-104-e44002-s001.xlsx-Supplementary_table_5-Gene_108

Genes (6): PSME1 HTR3B IGH IFNA2 DEFB115 CXCL1
Column: medi-104-e44002-s001.xlsx-Supplementary_table_5-Gene_109

Genes (5): DEFB114 PSME1 CXCL10 HTR3C IFNA4
Column: medi-104-e44002-s001.xlsx-Supplementary_table_5-Gene_110

Genes (5): CXCL11 PSME2 DEFB113 HTR3D IFNA5
Column: medi-104-e44002-s001.xlsx-Supplementary_table_5-Gene_111

Genes (5): CXCL12 IFNA6 HTR3E PSME2 DEFB112
Column: medi-104-e44002-s001.xlsx-Supplementary_table_5-Gene_112

Genes (5): DEFB110 IFNAR1 CXCL13 IFNA7 RELB
Column: medi-104-e44002-s001.xlsx-Supplementary_table_5-Gene_113

Genes (5): CXCL14 IFNAR2 RFX5 TMSB15B IFNA8
Column: medi-104-e44002-s001.xlsx-Supplementary_table_5-Gene_114

Genes (5): CXCL17 S100Z IFNA13 IFNGR2 SLC10A2
Column: medi-104-e44002-s001.xlsx-Supplementary_table_5-Gene_116

Genes (5): IFNA14 MAVS TAP1 CXCL2 IGF1R
Column: medi-104-e44002-s001.xlsx-Supplementary_table_5-Gene_117

Genes (5): IL10RA TAPBP CXCL5 S100A14 IFNA17
Column: medi-104-e44002-s001.xlsx-Supplementary_table_5-Gene_119

Genes (5): IFNA21 THBS1 CXCL6 IL10RB LCN10
Column: medi-104-e44002-s001.xlsx-Supplementary_table_5-Gene_120

Genes (5): SEM1 S100A16 IFNB1 IL11RA CXCL9
Column: medi-104-e44002-s001.xlsx-Supplementary_table_5-Gene_121

Genes (5): KLRC4 DEFB136 CCN1 IL12RB1 IFNAR1
Column: medi-104-e44002-s001.xlsx-Supplementary_table_5-Gene_122

Genes (5): DEFA1 DEFB135 IFNAR2 IL12RB2 AP3B1
Column: medi-104-e44002-s001.xlsx-Supplementary_table_5-Gene_123

Genes (5): DEFA5 DEFB110 PSMD6 IL13RA2 TNFRSF10D
Column: medi-104-e44002-s001.xlsx-Supplementary_table_5-Gene_125

Genes (5): ZC3HAV1L PSME3 DEFB1 TNFRSF10C IL15RA
Column: medi-104-e44002-s001.xlsx-Supplementary_table_5-Gene_126

Genes (5): FASLG DEFB4B IFI30 DEFB4A IL17RB
Column: medi-104-e44002-s001.xlsx-Supplementary_table_5-Gene_129

Genes (5): FAS BPIFB4 PROCR IL17RC DKK1
Column: medi-104-e44002-s001.xlsx-Supplementary_table_5-Gene_130

Genes (5): GZMB IL17RD ADRM1 EBI3 IFNAR1
Column: medi-104-e44002-s001.xlsx-Supplementary_table_5-Gene_131

Genes (5): PRF1 IL17RE ECPAS EDN1 AZU1
Column: medi-104-e44002-s001.xlsx-Supplementary_table_5-Gene_132

Genes (5): IL18R1 DEFB131B EDN2 TRPC4AP CASP3
Column: medi-104-e44002-s001.xlsx-Supplementary_table_5-Gene_133

Genes (568): HTR2A DAPK2 CHDH HSPA5 FGR ATP2B4 MRPS10 HDAC1 PIK3CA TYK2 CD4 RAD52 YWHAE PHKA2 NOS2 VTA1 MAD1L1 PTPRS MAP2K3 SALL4 TFB1M TLL1 ALDH3A2 MATK SEL1L ST3GAL1 PAX6 KMT2E DKK4 REV3L PHGDH FSTL3 RAB27B ADSS2 UPF1 HECW1 SPRTN DNAJC11 NEDD4 PHF20 MASP2 CDH1 MRE11 AQP6 CDC27 PITPNM2 BTK POLA2 SARM1 ERCC1 JARID2 SLC44A1 TEAD3 ADRB1 NTHL1 CNGB1 GMPR2 LHB SLC27A6 AASS SUMO1 KCND1 ACTN1 GPC1 APOB THOC3 POLB LIG3 JAK2 ARL6 AKR1B1 POMC SLC4A1 SCARB1 DHDDS CX3CL1 HFE SLC13A2 EP300 CUL1 SLC39A14 RBFOX1 HBEGF F7 ADCY2 FARP2 TYR SV2C GDE1 CABIN1 GUCA1A MCUB PLA2G10 CD99 CBFB KCNQ1 WWTR1 MAMLD1 RBL1 SLC16A8 SCMH1 ALDH18A1 COQ9 HSCB IL12RB2 TRMT5 CROT CYTH3 OSBPL5 SLC26A4 MPO SPI1 ARSD ACAA1 PIGQ KCNK2 HSP90AA1 HMGA1 SLC25A5 SLC24A1 PI4K2B SLC52A3 ACTB AGK SI CACNG3 FBXL3 ALG1 ANOS1 BAK1 DHH CACNA2D2 XPO1 ABCB1 KCNN2 NFYA DTX4 EPS15 ALS2 MKNK1 AVP CPSF1 JAK3 STRAP SLC2A3 HADHA CD38 MAPK9 IKBKB SLC35B3 AGPS HSD17B2 VRK2 MAT2B ADCYAP1R1 SLC22A16 KLHL13 DVL2 PRKAR2B GNA15 LMAN1 IL21R RETSAT NR1H4 BLVRB PAX4 CFLAR ITGA2B WAPL RANBP9 ALDOB PAF1 CYP51A1 GABRA1 GAB1 CTNNA1 RPS20 NFKB2 RASGRP2 ZFYVE16 CD44 NUDT1 DNMT3B CD9 POLR3B TSR3 CLCN6 OGN CHRNA3 USP2 PGLYRP1 LRP6 BIRC3 BAZ1B PPP2R5A LRRC7 ANK1 RUNX3 HILPDA LARS2 GFUS SLC30A3 IGF1 CENPQ CSF2RB TRAPPC6A MAN1A1 SLC11A1 ALKBH5 HEXB IL2RB ACHE PRKACA MSL3 PRKCZ HIF1A IFNGR1 CYP24A1 TP63 RFC1 NDUFAF7 HSD17B6 ITGAL CLASP1 COASY FGFR3 MCM2 GAB2 NCAPD2 PDK4 SERPIND1 RP2 ACAT1 TUBA3D ACSM3 XYLB KPNB1 EXOSC7 TBXA2R NT5C2 LPIN2 COL9A2 SPPL2B B4GALT1 NOX1 GCLC MFAP3 COX10 RPS6KA2 PKMYT1 VCL TRPC7 C3 CYBA CAPN1 ATP5F1D DPM1 SLC12A2 DLG1 POLR2J PLXND1 NTN1 NGFR PTGS2 ALOX12 OVGP1 SYT1 FGF10 KCNG1 ADIPOR2 M6PR MAP3K14 PMM1 NOTCH3 CS GUCA2B F11 GRB10 STX4 SLC7A2 TFAP2C CIAPIN1 ATP2C1 DEFB127 AKT2 ETHE1 MMP25 HS3ST1 LAS1L ATP6V0A1 MGAT4A CFH CPS1 PAFAH1B1 TXN2 ATXN3 TSC22D1 AK2 CLDN11 PGM3 TBXAS1 NSUN2 MRI1 FGF4 EPHX2 PCBP4 SLC22A7 PRKAG2 C1GALT1 ACSM2B MAPK1 PSEN1 PPP1R12A APOBEC3H TLR8 FOXP3 SCARF1 CETP ACACB TFAP2B CACNA1G TNC GABRA3 CREBBP EXTL3 PCMT1 SENP1 ELAC2 MTHFD2 ADGRF5 EDC4 CHRM3 IFI35 PLA2G15 XRCC5 GPR17 FZR1 CNOT4 ORC1 STAB1 WNT16 APOL1 GNAI3 SLC6A13 ERBB3 PANX2 PON1 ALDH3B1 MLH1 TRIT1 FAS LGMN MCCC1 CDON IYD OPN1LW CYP3A43 AP1M1 MTA3 PIK3CB TLE2 GYS1 PTK6 SLC34A1 PAG1 CYP1B1 ZRANB1 ALOX5 ARID1B SLC25A14 LAMA3 UBE2I TSPOAP1 CHKB HGF UPP2 CASR RLN2 NEK6 COL1A1 ATP1A2 BAD CFTR RB1CC1 TAB2 RALA ELAVL1 SLC7A5 RTN4R GALNT3 TACC3 AREG NPFFR2 CD79B MTMR7 SLC17A6 POLD1 FGFR2 DRD4 GNB1 TSG101 IDS KRAS E2F2 ALDH2 FUCA2 CYP2D6 PLD1 PCCB CDC42 KIF1B UBA6 MGLL E2F1 UGT2B10 DLX6 SLC35A2 RABGAP1 DKC1 ITPKC MLXIPL IL36R CYP26B1 DGAT2 CALCR THSD7A SLC9A7 AP2B1 PIK3C2A TNFRSF1B MBD3 GNB5 ITGA3 FUT8 REEP1 CLPS PLAUR GYG2 BTN3A1 ACVR2B SKAP2 CASP8 HAS3 GALK1 GPR31 KRT33A HEBP1 HPN SNCB TNRC6C EIF2B3 SNRPD3 TBL1X PLIN3 GLI2 CNTN1 CLTCL1 NFATC3 IL4I1 CASP10 MEF2A BCAR1 PEX3 FKBP4 IFT88 C8B MT3 RBM5 TAC1 ATG5 CATSPERG XIAP ITPK1 DBF4 IRAG1 VIM IRF3 DPH1 AHRR P2RY10 LAMP2 NEDD4L CAMKK1 SIRT1 IL20RA MOCOS PRSS3 MGST1 FKBP1A LCP2 RAP1A BCAT1 NPC1L1 RRAGD CPB2 SULT2B1 SPAG9 RNF216 PSMB1 NUP160 CA12 CRLF1 DNM2 BRCA1 C5 AHCY METTL22 ARHGAP33 YBX1 GSTZ1 RAB27A LTF PVR MCOLN3 MYBL2 TFPI SLC19A2 HAL AGPAT4 MNAT1 ROPN1 SLC25A13 RHOA CUBN DERA PPP2CB NFIX BAX SOS1 CYP46A1 EPN1 ABCC8 MBTPS2 CAMK2B NCK2 NGF ELOVL5 ENTPD2 PNPLA4 PRKCH NDUFAB1 DCN LNPEP FYN FLT4 PTPN18 ARF5 AGO1 KDM1A NSMAF SCN4A SLCO1A2 SLC6A7 LPAR2 TPH1 CRKL NCAPH2 GIPR EIF4B PPP5C OPN3 MARCO NIPAL3 JAG1 ST3GAL6 CEACAM1 PKD1 RAC1
Column: medi-104-e44002-s001.xlsx-Supplementary_table_6-Gene_1

Paper: PMC12384828 (part 1 of 21)
